Paper: PMC11722090
Source: Rummagene, which extracts columns of genes from supplementary tables. Genes are given as human symbols even where the study used another organism, and not in the table's order.

Column: mmc1.pdf-9-Mutations; mmc2.pdf-31-Mutations
Genes (12): TET2, DNMT3A, STAT3, SETBP1, JAK2, PPM1D, ASXL1, U2AF1, TP53, STAG2, SF3B1, MPL
